Paper: PMC5778838
Gene lists read by software from the paper's tables and supplementary files (Rummagene). Names were converted to human gene symbols, whatever the organism studied; row order is not kept.

Column: ol-15-03-2889.nxml--Unnamed_0
Caption: was able to regulate the phosphorylation level of 12 proteins on the 13 sites (**Table I**)  A list of Rg3-regulated phosphoproteinsGene symbolCPSF7EEF2HIRIP3MAGED2MPRIPMYCBP2PAWRPPP1R12ARANBP2SEPT9TMPOUFL1
Genes (12): MYCBP2, PPP1R12A, RANBP2, HIRIP3, MAGED2, PAWR, UFL1, TMPO, EEF2, SEPTIN9, CPSF7, MPRIP
